Paper: PMC12722098
Gene lists read by software from the paper's tables and supplementary files (Rummagene). Names were converted to human gene symbols, whatever the organism studied; row order is not kept.

Column: S1368980025101079sup002.docx-2-; S1368980025101079sup002.docx-3-S35; S1368980025101079sup002.docx-4-S35
Genes (19): FAU HTR1E PSMD1 RPS13 RPS15 RPS16 RPS17 RPS18 RPS19 RPS20 RPS21 RPS23 RPS24 RPS25 RPS26 RPS27 RPS28 RPS29 RPS5
